Paper: PMC7218229
Gene lists read by software from the paper's tables and supplementary files (Rummagene). Names were converted to human gene symbols, whatever the organism studied; row order is not kept.

Column: mmc2.xlsx-Sheet1-Gene
Caption: Capan-1 luciferase cells when compared to the parental control cell (±2-fold, p < 0.05; **Table S1**)  Table S1. Differentially Expressed Genes in Capan-1 Luciferase versus Capan-1 Unmodified Parental Cells with a Fold Change Greater Than 2 (n = 351)
Genes (306): ABCC3, ABCC4, ADAP1, ADGRF5, ADH1A, ADH1C, AKR1B10, AKR1B15, ALCAM, ALDH1A1, ALDH1A3, ALDH3A1, ALPG, AMOT, ANKRD13A, ANKRD29, ANKRD33, ANXA1, ANXA10, ANXA13, ANXA8, ANXA8L1, AQP3, ARAP3, ARHGAP4, ARHGEF3, ARNT2, ATP10B, BAIAP2L2, BLCAP, BST2, C4BPB, CA12, CA2, CA9, CALHM3, CARD11, CAV1, CCL2, CCN2, CD14, CDA, CDH15, CDH17, CDH2, CDK14, CEACAM1, CEACAM5, CEACAM6, CEBPA, CEBPD, CEMIP, CES2, CFB, CFH, CFI, CFTR, CHST15, CLDN1, CLDN18, CLDN2, CLDN3, CLIC3, CLRN3, CNN3, CNTNAP2, COBL, COL6A1, COL7A1, COMMD4, COX5A, CPS1, CRABP2, CREB3L2, CRIP2, CST6, CTSD, CTSE, CTXN1, CX3CL1, CYB5A, CYP2S1, DAAM1, DDC, DDX60, DEFB1, DHRS9, DMBT1, DPY19L1, DPYSL2, DPYSL3, DRAM1, DYNC1I1, EFEMP1, EGLN3, ELF5, EMILIN2, EPDR1, ETV4, ETV6, F3, FAM171A1, FAM3C, FCGBP, FDFT1, FERMT1, FGFR3, FNBP1, FOXJ1, FOXQ1, FUCA1, GABARAPL1, GABRP, GAL, GALM, GCNT1, GNA15, GNPDA1, GPX2, GSDMB, GSTA5, HEG1, HERC5, HKDC1, HMGCS2, HSD17B2, IFI16, IFI27, IFI44, IFI44L, IFI6, IFIT1, IFIT2, IGFBP2, IGFBP3, IGFBP6, IGFBP7, INHBB, INSIG1, IRF8, IRF9, IRX3, ISG15, ITGB2, JAM3, KBTBD11, KLHL2, KLK6, KLRC2, KRT13, KRT23, KRT5, KRT6A, KRT6C, LEPROT, LGALS2, LGALS4, LGALS7, LGALS7B, LIMCH1, LIPC, LRG1, LRIG1, LTBP2, LY6D, LY6E, LYPD2, LYZ, MAGED1, MAMDC2, MAOA, MAOB, MBIP, MECOM, MGP, MIA, MMP10, MMP12, MMP13, MMP28, MSN, MT1A, MT1G, MT2A, MTHFS, MUC16, MUC17, MX1, MXRA5, MYB, MYEOV, MYO1A, NFE2L3, NKD2, NMUR2, NNMT, NOS3, NOTCH3, NPC1L1, NPNT, NTN4, NYNRIN, OAF, ODC1, PADI3, PCOLCE2, PDIA2, PDZK1IP1, PEG10, PHB1, PIR, PKDCC, PLA2G10, PLAAT4, PLAT, PLCD3, PLPBP, PLSCR4, PNMA2, PODXL, PPARG, PPP1R3C, PROM2, PROS1, PRSS23, PTGES, PTGS2, PTPN20, PYGL, RAB38, RAMP1, RAP1GAP, RARRES1, RARRES2, RBP1, REG4, RGS2, RNASET2, RND3, RPP25, RXRA, S100A8, S100A9, SACK1A, SAMD5, SAMD9, SCCPDH, SERPINE2, SGK1, SGSM2, SHISA2, SIN3A, SIPA1L2, SIRPA, SLC16A3, SLC16A9, SLC1A3, SLC35G2, SLC39A14, SLC4A11, SLC5A1, SLC7A7, SMAD6, SNRPN, SNURF, SOX4, SPINK1, SPP1, SPRR3, SQLE, STAT2, STAT5A, STING1, STMN3, STOM, SULT1C2, SYT13, SYTL4, TACC1, TACSTD2, TBC1D16, TCN1, TCTN1, TEAD2, TENM4, TESC, TGFBR3, TM4SF5, TMEM158, TMEM163, TMEM171, TMEM45A, TMEM98, TNFRSF1B, TNNC1, TRIB2, TRNP1, TSHZ1, TSPAN1, TSPAN9, UBD, VAMP5, VGLL1, VIPR1, VTCN1, ZFPM1

Column: mmc5.xlsx-Sheet_1_-_Smad4_-_GFP_genes_p0-Gene
Caption: with 169 genes that appeared perturbed when the same analysis was performed (Figure 5A; **Table S4**)  Table S4. Differentially Expressed Genes in PACO2 GFP-SMAD4 versus PACO2 GFP Cells with a Fold Change Greater Than 2 (n = 169)
Genes (149): ACAT2, ACOX2, ADAM8, ADH7, ASF1B, AURKA, AURKB, BAMBI, BEX2, BIRC5, BMP7, CA12, CCDC34, CCNA2, CCNB1, CCNB2, CCNF, CCPG1, CD14, CDC20, CDC45, CDCA3, CDCA5, CDCA7, CDCA8, CDKN3, CDT1, CEBPD, CEMIP, CENPE, CENPM, CENPN, CEP55, CHEK1, CLCA4, CTSL, CXCL14, CYP24A1, DDIT3, DEFB1, DLGAP5, DMBT1, DMRT2, DNAJB9, DPYSL3, DRAM1, DUSP5, E2F2, FABP4, FANCI, FEN1, FERMT2, FSIP1, FZD4, G0S2, GDF15, GINS2, GOLT1A, H2BC5, HBEGF, HCLS1, HFE, HLA-B, HLA-F, HMMR, IFI6, IGFBP3, IL1A, IL1B, IL33, INHBE, IRAK2, KIF20A, KIF2C, KIFC1, KNTC1, KRT13, KRT15, KRT5, KRT6A, LAMP3, LHX6, LMNB1, LXN, MAP1LC3B, MCM2, MCM3, MCM4, MCM5, MCM6, MELK, MMP1, MMP10, MSMB, MXD1, NCAPD2, NCAPG, NFE2, NNMT, NTN4, NUDT1, NUSAP1, OIP5, OLR1, OSCAR, P2RX4, PCLAF, PI3, PLAU, PRB2, PRC1, PRIM1, PROM1, PRSS1, PRSS23, PTPN20, PTTG1, RAD51AP1, RFC4, RFC5, RFTN1, RPA3, RRM1, S100A2, SACK1D, SEMA3C, SEMA6A, SERPINA3, SERPINB13, SOX2, SOX21, SPC24, SPINK1, SPIRE1, SPRR3, SRGN, STC2, TIMELESS, TIMP3, TK1, TM6SF1, TMEM45A, TOP2A, TPX2, TRIP13, TYMS, UBE2C, UHRF1, WNT3A

Column: mmc3.xlsx-Sheet1-Gene
Caption: Table S2. Differentially Expressed Genes in Capan-1 SMAD4 Luciferase vs Capan-1 Luciferase Cells (n = 189 Genes)
Genes (153): ACKR3, ACTN1, AGR3, ANXA10, APOD, APOE, BAIAP2L2, BASP1, BTBD16, CASP1, CCL28, CD163L1, CDH3, CEACAM1, CFP, CFTR, CHCHD2, CHPT1, CLEC11A, CMBL, CMTM7, COL16A1, COL17A1, COL18A1, COL4A5, COL7A1, CRIP1, CSK, CTHRC1, CTXN1, DEFB1, DGAT1, DHRS3, DNAI7, DNALI1, DPYSL3, ELF3, FAM149A, FGFBP1, FOS, FOXJ1, FST, GABRP, GJB2, GJB6, GLIPR1, GLS, GPD1L, GPX3, GSTK1, HBA2, HBEGF, HPGD, ICAM2, IGFBP3, IGFBP4, IL17RB, IL20RB, IQGAP2, IRX5, KLK11, KRT14, KRT23, KRT5, KRT6A, KRT6C, KRT81, LAMA3, LAMC2, LGALS4, LGALS7B, LMTK3, LRIG1, LY6E, LYZ, LZTFL1, MAMDC2, MAOA, MBIP, ME1, MICB, MMP1, MMP10, MMP13, MMP3, MMP9, MT2A, MTSS1, MXRA5, MYEOV, NRROS, NUAK1, ODAD4, OLR1, P4HTM, PADI3, PANX2, PAQR8, PGC, PI3, PIR, PLAU, PLTP, PNMA2, PPP1R14C, PPP1R15A, PPP1R16A, PRSS1, PRSS2, RAB38, RARRES1, RPL15, RPTN, RRAD, S100A2, S100A7, S100A8, S100A9, SAA1, SAA2, SAA4, SCG5, SCGB3A1, SCOC, SERPINE1, SERPINE2, SFN, SLC16A9, SLC38A5, SOSTDC1, SPNS2, SPPL2A, SUCLG2, TAGLN, TESC, TGFBI, THBS1, THBS4, TIMP2, TM4SF4, TMEM158, TMEM45A, TMPRSS2, TNC, TNFSF10, TNNC1, TOP2B, TP63, TPST1, TRAK1, TUBB2A, VSTM2L, WDR72
